Source: Rummagene, which extracts columns of genes from supplementary tables. Genes are given as human symbols even where the study used another organism, and not in the table's order.

Genes (8): APC, CDH13, CDO1, HOXA7, RASSF1, SOX17, TAC1, YES1
Column: 13148_2025_Article_1899.nxml-Table_2-Unnamed_0; 13148_2025_1899_MOESM2_ESM.docx-1-Unnamed_0

Genes (8): ACTB, APC, CDH13, CDO1, HOXA7, RASSF1, SOX17, TAC1
Column: 13148_2025_1899_MOESM2_ESM.docx-0-Gene

Paper: PMC12131548
